Paper: PMC8501173
Source: Rummagene, which extracts columns of genes from supplementary tables. Genes are given as human symbols even where the study used another organism, and not in the table's order.

Column: 43141_2021_Article_253.nxml--Gene_symbol
Caption: Fold changes of the selected genes in cattle and buffalo were summarized in Table **3**  Microarray data show description and fold changes for some genes of studyRHOBAGTR2TM2D1FASTKD1BAG2IGF1PRDX3TRIAP1MEF2CBCL10G2E3IGFBP3
Genes (12): AGTR2, BAG2, BCL10, FASTKD1, G2E3, IGF1, IGFBP3, MEF2C, PRDX3, RHOB, TM2D1, TRIAP1
